Source: Rummagene, which extracts columns of genes from supplementary tables. Genes are given as human symbols even where the study used another organism, and not in the table's order.

Genes (16): ARID1A, ASXL1, EGFR, EP300, FAT3, FGF10, HLA-A, HSD3B1, LRP1B, NOTCH1, PIK3CA, PPM1D, PTCH1, SMAD4, TERT, TP53
Column: KCBT_21_1834319.nxml--Unnamed_0
Caption: and blood samples, which revealed EGFR amplification, TP53 missense mutation, and PIK3CA activating mutation (**Table 1**)  Results of NGS examinationGeneEGFRTP53NOTCH1HLA-AEP300ARID1AASXL1PIK3CAHSD3B1PTCH1FAT3LRP1BFGF10PPM1DSMAD4TERT

Paper: PMC7722699
